Paper: PMC5004032
Source: Rummagene, which extracts columns of genes from supplementary tables. Genes are given as human symbols even where the study used another organism, and not in the table's order.

Column: SCI2016-8414715.nxml--Target_gene
Genes (5): AXIN1, BMP7, GAPDH, RUNX2, VEGFA
